Paper: PMC4805164
Gene lists read by software from the paper's tables and supplementary files (Rummagene). Names were converted to human gene symbols, whatever the organism studied; row order is not kept.

Column: pone.0152047.s003.docx-0-Gene
Caption: cases, with an average of eight rare sequence variants per sporadic case (S2 Table; **S3**)  Sporadic case 1AB, Fig 2.(DOCX)  Click here for additional data file
Genes (5): A2M IL12RB1 ITGA3 ITGA9 VEGFC

Column: pone.0152047.s011.docx-0-Gene
Caption: Sporadic case 9AB, Fig 2.(DOCX)  Click here for additional data file
Genes (7): CFH FBN2 FN1 GUCA1B VARS2 VEGFC VWF

Column: pone.0152047.s012.docx-0-Gene
Caption: Sporadic case 10AB, Fig 2.(DOCX)  Click here for additional data file
Genes (9): ADAMTS20 C1S ERCC6 FBLN5 FGG IMPG1 TLR2 VARS2 VEGFC

Column: pone.0152047.s006.docx-0-Gene
Caption: Sporadic case 4AB, Fig 2.(DOCX)  Click here for additional data file
Genes (11): COL10A1 FGD6 FGL1 HSPH1 ITGA10 ITGA5 ITGB7 MASP1 MDC1 PDGFRA VEGFC

Column: pone.0152047.s004.docx-0-Gene
Caption: Sporadic case 2AB, Fig 2.(DOCX)  Click here for additional data file
Genes (6): COL15A1 F13A1 ITGA1 MASP1 R3HCC1 VEGFC

Column: pone.0152047.s010.docx-0-Gene
Caption: Sporadic case 8AB, Fig 2.(DOCX)  Click here for additional data file
Genes (7): A2M COL8A1 F8 ITGA10 RP1L1 TSPYL4 VEGFC

Column: pone.0152047.s007.docx-0-Gene
Caption: Sporadic case 5AB, Fig 2.(DOCX)  Click here for additional data file
Genes (6): C4BPA CX3CR1 DGKE DMBT1 SLC12A3 VEGFC

Column: pone.0152047.s008.docx-0-Gene
Caption: Sporadic case 6AB, Fig 2.(DOCX)  Click here for additional data file
Genes (8): ADAMTS20 F11 FGL1 ITGA1 ITGA6 PLEKHA1 REXO4 VEGFC

Column: pone.0152047.s009.docx-0-Gene
Caption: Sporadic case 7AB, Fig 2.(DOCX)  Click here for additional data file
Genes (8): APOB FBN2 ITGA1 ITGAD MDC1 TLR1 VARS2 VEGFC

Column: pone.0152047.s001.docx-0-Gene
Caption: the complement system, coagulation system, innate immunity, endothelial cells, and the glomerular basement membrane (**S1 Table**)  List of 289 candidate genes.(DOCX)  Click here for additional data file
Genes (34): A2M ABCA4 ACAN ACE ADAMTS13 ADAMTS17 ADAMTS19 ADAMTS2 ADAMTS20 ADAMTS9 AGT AGTR1 ALG2 APOB APOC1 APOC2 APOC4 APOE ARMS2 B3GLCT BAIAP2L2 BCAM BDKRB1 BDKRB2 BEST1 C1QA C1QB C1QBP C1QC C1QL1 C1QL2 C1QL3 C1QL4 C1QTNF5

Column: pone.0152047.s001.docx-0-Gene_1
Genes (34): C1R C1RL C1S C2 C3 C3AR1 C4A C4B C4BPA C4BPB C5 C5AR1 C6 C7 C8A C8B C8G C9 CASP6 CD14 CD19 CD36 CD40 CD44 CD46 CD55 CD59 CD74 CD79A CD79B CD93 CETP CFB MCUB

Column: pone.0152047.s001.docx-0-Gene_2
Genes (35): CFD CFH CFHR1 CFHR2 CFHR3 CFHR4 CFHR5 CFI CFP CHMP7 CLPTM1 CLU COL10A1 COL15A1 COL8A1 CPB2 CR1 CR1L CR2 CSMD1 CX3CR1 CYP21A2 DAPL1 DDR1 DGKE DMBT1 EFEMP1 EHMT2 ELOVL4 ERCC6 F10 F11 F12 F13A1 F13B

Column: pone.0152047.s001.docx-0-Gene_3
Genes (35): F2 F2R F3 F5 F7 F8 F9 FBLN5 FBN2 FCN1 FCN2 FCN3 FGA FGB FGD5 FGD6 FGG FGL1 FGL2 FGR FILIP1L FLOT1 FLT1 FLT4 FN1 FRK FSCN2 GP1BA GP6 GPC1 GPC2 GPC3 GPC4 GPC5 VEGFD

Column: pone.0152047.s001.docx-0-Gene_4
Genes (35): GPC6 GPR108 GTF2H4 GUCA1B HERPUD1 HMCN1 HSPG2 HSPH1 HTRA1 ICAM1 ICAM2 ICAM3 ICAM4 IER3 IFNG IL10 IL12A IL12RB1 IL1A IL2 IL6 IMPG1 ITGA1 ITGA10 ITGA11 ITGA2 ITGA2B ITGA3 ITGA4 ITGA5 ITGA6 ITGA7 ITGA8 ITGA9 ITGAD

Column: pone.0152047.s001.docx-1-Gene
Genes (28): ITGAE ITGAL ITGAM ITGAV ITGAX ITGB1 ITGB2 ITGB3 ITGB4 ITGB5 ITGB6 ITGB7 ITGB8 KDR KLKB1 KNG1 LIPC LOXL2 LY96 MASP1 MASP2 MBL2 MDC1 MIF MMACHC NEU1 NLRC5 NT5DC1

Column: pone.0152047.s001.docx-1-Gene_1
Genes (35): NECTIN2 PDGFA PDGFB PDGFRA PDGFRB PGF PICK1 PLA2G12A PLA2G6 PLAT PLAU PLAUR PLEKHA1 PLG PROC PROCR PROM1 PROS1 PROZ PRPH2 R3HCC1 RAD51B RAX2 RELB RP1L1 RPGR SDC1 SDC2 SEC24B SEC61B SERPINA1 SERPINA5 SERPINB2 SERPINC1 SERPIND1

Column: pone.0152047.s001.docx-1-Gene_2
Genes (33): SERPINE1 SERPINF2 SERPING1 SH2D3A SKIC2 SLC12A3 SLC16A8 SLC44A4 SOX10 SUSD4 SYN3 TFPI TGFB1 TGFBR1 THBD TIMP3 TLR1 TLR2 TLR3 TLR4 TLR5 TLR6 TLR7 TLR8 TNF TNFRSF10A TNFRSF10D TNFSF14 TNXB TOMM40 TRIP10 TSPYL4 WHR1

Column: pone.0152047.s001.docx-1-Gene_3
Genes (9): TUBB VARS2 VAV1 VEGFA VEGFB VEGFC VTN VWF ZBTB12

Column: pone.0152047.s014.docx-0-Gene
Caption: cases, with an average of eight rare sequence variants per sporadic case (S2 Table; S3–**S14**)  Sporadic case 12AB, Fig 2.(DOCX)  Click here for additional data file
Genes (7): AGT EFEMP1 FRK GPC6 RP1L1 SDC2 VEGFC

Column: pone.0152047.s005.docx-0-Gene
Caption: Sporadic case 3AB, Fig 2.(DOCX)  Click here for additional data file
Genes (10): C1R CFH DDR1 ELOVL4 FILIP1L GP6 IL6 ITGA7 ITGAM VEGFC

Column: pone.0152047.s013.docx-0-Gene
Caption: Sporadic case 11AB, Fig 2.(DOCX)  Click here for additional data file
Genes (10): APOB C8B FGL1 ITGB5 KLKB1 PLEKHA1 PLG SH2D3A VEGFC VWF
